Gene lists read by software from the paper's tables and supplementary files (Rummagene). Names were converted to human gene symbols, whatever the organism studied; row order is not kept.

Genes (446): CD48, FCGRT, TM4SF1, AGFG1, LYST, TMPO, SAT1, ST8SIA6, CXXC5, APLP2, GRN, PSME4, TAFA2, TLN1, PLXDC2, ZFP36L2, ELOVL5, HRH2, FLT3, KLF10, MEGF9, HLA-DRA, SCARB2, ATP6V0D1, FHL2, FAM117A, JAML, ACY3, PIK3CB, PLCB1, LAPTM4A, ITGA2B, DHRS9, HLA-DQA2, TPSB2, DEPTOR, NASP, LBR, ADA2, ID1, VNN2, ZYX, SLC38A1, LIMD2, BCL11A, MS4A3, S100A6, SELENOK, ASAH1, HLA-DPA1, EVI2A, AGTRAP, TSPO, SH3BGRL, SQSTM1, PTPRE, SH3BP5, GCSAML, DPYSL2, TP53INP1, SYK, CARHSP1, CSF1, LTC4S, IFITM3, SORL1, TUBA4A, HLA-DQA1, RNASET2, H1-2, ZBTB7A, INPP4B, ITM2A, MRPL16, GNG5, FCER1G, TAGLN2, EMB, LYZ, FCER1A, RFC1, MPP1, ARHGEF6, NKG7, EIF1B, CTSZ, GLIPR1, PTMA, EVL, C12orf57, CNST, CD74, LYL1, TCF7L2, CD164, PNRC1, PRDX1, P2RX5, IL17RA, DDAH2, TIMP2, GADD45A, ORAI2, CPNE3, RNF24, TPSAB1, CD63, ZBTB16, MAX, MYO1F, LCP1, ZBTB20, PHTF1, ITGAE, CDC42SE2, CSF2RB, RAP1B, SPINK2, PSAP, IQGAP1, STMP1, STAB1, ITGA6, MEIS1, PRKCB, CLEC9A, ANXA7, MAP3K8, AIF1, ENO1, TMEM91, S100Z, FCMR, HSPB1, CXCL8, ANPEP, PDLIM5, CTSB, RNF149, IKZF2, TAPBP, TSC22D1, CTNNBL1, NFKBIZ, ACTB, PDCD4, ELMO1, RUNX3, EMP1, LGALS3BP, HLA-DMB, CEBPB, C1QTNF4, ADA, CKLF, LSP1, GALNT1, S100A11, ACSL4, RAB27A, AP2S1, HMGB2, HIF1A, AKR1A1, CCPG1, S100B, CASP1, HPGD, RAB4A, PROM1, HOPX, SRGN, SH3KBP1, ARHGAP25, LRBA, EFHD2, POU2F2, MEF2C, PTPRC, CSTB, S100A9, IFI16, ZEB2, DAD1, IFI44L, JUND, ELF1, SYAP1, PSMB9, SSBP2, PPP1R15A, FOSB, PKM, DUSP6, PHF6, MX1, SERPINB1, HHEX, FOS, DUSP23, CALM1, PLEC, GCA, SOD2, KLF6, TESPA1, GATA1, TSPYL2, TRIM24, ARPC5, RBPMS, PIP4K2A, BAALC, CAST, PDE4B, CD52, CASP3, CYP7B1, CACNG8, PDXK, MSI2, YWHAH, EPS15L1, NPDC1, FKBP1A, GATA2, NRIP1, GBP2, NCF2, ATF7IP2, PSME2, GIMAP1, PTPN6, HMGN2, CORO1A, ADGRE5, AREG, NR4A1, SPN, SLC40A1, ANXA2, HLA-DMA, ETS2, LPP, SMC4, CLEC7A, TYMP, HSH2D, IRF1, IL3RA, SOX4, IRF2BP2, TNFRSF1B, EMID1, SMIM1, SPNS3, CAPN2, STXBP6, PLIN2, IL1B, TNFAIP2, HLA-DRB1, PLEKHO1, CPA3, LIMS1, GMPR, COTL1, LTB, SLC39A3, FGFR1, LRRFIP1, RAB11FIP1, BIN1, DYNLRB1, GBP5, OAZ2, ATP2C1, SPTBN1, HBD, H3-3B, HACD1, SAMSN1, GLRX, TNFSF13B, RPL6, RFLNB, MZB1, PRAM1, EIF2AK1, CSF3R, NIBAN1, GNA15, STXBP5, PDZD8, RPS9, SLC2A3, HNRNPA0, STK4, CTSS, TENT5A, CD38, RNF130, MGST3, EVI2B, CD84, ZNF385D, ANXA5, EIF4G3, ABCC4, DDX5, CD44, SNX5, TKT, S100A10, CNRIP1, RIPK2, IL33R, GYPC, CYTH4, GAS7, H2AJ, AMD1, GDF11, ACSM3, GBP1, GLUL, HCST, ARRB2, NAA38, CITED2, F2R, CTSD, PLEK, CEBPD, CDKN1C, PAK1, FTH1, PARVB, ID2, CLEC2B, LDHA, LTA4H, DPYD, RGS18, IKZF1, PGAM1, CD55, SEC11A, CCNA1, CD99, ANGPT2, RIPOR2, RCSD1, HPGDS, FAM110A, LPAR6, CASP8, TNIK, CD69, GSN, FRY, REXO5, RNF213, CD93, CAT, RXRA, NR4A2, EZR, CREM, NUDT5, FADS1, GLIPR2, KRT18, SQOR, HLA-DQB1, TNFAIP8, KLF2, BRI3, CD82, VNN1, MGME1, FHL1, HEMGN, PLAC8, H1-0, STON2, POLR1F, RNF125, ITM2C, PYCARD, CHCHD10, PRKACB, ITGB2, LMO4, ATP6V0A2, BASP1, SMYD3, ITGAM, ARMC8, PPDPF, SAMHD1, MINPP1, DBI, THEMIS2, CYB5R4, NPC2, NLK, PPM1F, SPTAN1, H1-4, CD34, PSTPIP2, SLC2A5, GUCY1A1, CLU, BST2, H2AZ1, HLA-DPB1, MDK, UGT2B11, PPP3R1, ARHGAP21, PIK3R1, H2AZ2, GIMAP7, PRSS57, PTGS1, RGS10, SCPEP1, STAM, MYCT1, NAP1L1, SELL, ENG, NTRK1, VIM, NPR3, RGS19, LST1, TPT1, PREX2, GNAQ, MS4A2, SMAD1, DRAP1, NCF4
Column: 41467_2023_36969_MOESM6_ESM.xlsx-del7_cl4-gene
Caption: To investigate intra-tumor heterogeneity, we merged all 4**2**  Supplementary Data 2

Genes (163): SAT1, PCID2, ATP5F1E, GADD45B, IQGAP1, MXD1, EGFL7, AHNAK, CLEC9A, SAMHD1, VSIR, GLIPR2, STK17B, CFL1, AKR1A1, TXNIP, STXBP2, NOG, FLNA, KAZALD1, PSAP, BLVRB, PTPN6, PLXDC2, LGALS1, NAP1L1, PLEK, CD34, H1-4, CAPG, OAZ1, DDX5, ANXA1, CAST, CDKN2D, CXXC5, ZEB2, CDC42, NICOL1, SLA, HSPD1, NFIL3, HIF1A, TIMP1, CAVIN1, LCP1, MEGF9, CTSS, ITGAM, ACTR2, MPP1, ACSM3, GRN, ANXA2, IL17RA, SERPINB1, S100A4, PHACTR1, TYROBP, SH3BGRL3, HPGDS, PDZD8, SDCBP, TNFRSF1B, CTSA, MCL1, CACNG8, COTL1, TMSB4X, S100A10, SLC2A3, CTSB, PRDX1, DUSP2, H3-3B, S100A9, SLC40A1, FAM43A, S100A6, AGFG1, HSPE1, ID3, HES1, STK4, ARPC5, NPW, CD164, FTL, FGFR1, PTP4A2, MAP3K8, MYL6, PFN1, ATP6V0D1, DBI, GLUL, SPINK2, C1QTNF4, FCER1G, NCF2, TPM3, TLN1, ZBTB20, CAP1, RNF130, VASP, H1-2, PGAM1, ATP6V0B, AREG, IFITM3, CD63, NPM1, ID1, ACTB, FOS, ID2, FYB1, CEBPD, RHOG, LYZ, SPI1, TSC22D3, MOB1A, RGS18, ASAH1, FTH1, HMGA1, CD84, LAPTM5, MARCKSL1, NRIP1, CD69, CST3, SRGN, EMP3, BTG1, HSPB1, HCST, TMSB10, HPGD, CD68, CXCR4, PARP1, EMP1, NUDT5, EFHD2, HLA-DPA1, KRT18, TSPO, SOX4, PTPRC, CCND3, GYPC, MYO1F, TMEM70, PDLIM5, CD55, CTSZ, PGD, TYMP, HLA-DQA2, CCDC85B
Column: 41467_2023_36969_MOESM6_ESM.xlsx-del7_cl5-gene
Caption: To investigate intra-tumor heterogeneity, we merged all 4**2**  Supplementary Data 2

Genes (620): SET, AP2S1, CDC45, GTSE1, TNFRSF14, NUCKS1, FEN1, MCM3, MDH1, USP1, LRRFIP1, CCT5, HP1BP3, ITM2B, CYBA, XRCC6, CDC20, TIMP3, PSIP1, PAXX, LSP1, CCNB2, HNRNPA2B1, HADH, CCT7, SH3BP5, MNS1, ASPM, SSRP1, EIF3A, UHRF1, TUBA1B, PHGDH, RNF213, DUSP6, BRCA2, EIF5A, SRP9, MFGE8, GGH, TUBB, IGLL1, BIRC5, BIN2, TIMELESS, HNRNPA3, WEE1, COMMD4, DUSP1, BOLA3, CHCHD2, TPGS2, XRCC5, KPNB1, TSC22D3, NAA38, SNRPC, DTYMK, CHEK1, NDUFS6, CACYBP, ERH, CDKN3, PSMA4, ITGB3BP, CTSS, GATA1, CMSS1, CAP1, GUCY1A1, SPC25, BASP1, PEBP1, YWHAE, UBAC1, NABP1, NME1, MANF, C1QBP, RANBP1, DTL, PARP1, COPS3, CTNNBL1, AURKB, SKA2, SMC3, CCT6A, SIVA1, DPYD, CD164, SERBP1, TTF2, USP48, RNASET2, HMGB1, DNAJC9, BTG3, TUBB4B, BCL11A, TRIM28, SNRPB, TKT, LSM5, CD44, KIFC1, VDAC1, RBPMS, TPX2, PSMG1, PRDX1, PDZD8, FCER1G, SMS, MPC2, EVI2A, NCAPG, PRDX4, NDUFAF8, POLR3K, NDUFB11, PXMP2, ALYREF, DKC1, STAB1, GINS2, KNL1, CD52, HAT1, HDAC2, PAICS, SRSF2, FTL, ITGA2B, TFDP1, TMSB4X, MSH6, ATAD2, GTSF1, JAML, BTG1, PSMB2, LSM4, EXOSC8, SNRPD3, CCDC34, TMEM14C, KLF6, DLGAP5, COX7B, NCAPD3, HSPA5, ASF1B, MBOAT7, CYC1, SFPQ, IPO5, SRSF7, PHF19, HPRT1, SNX5, PSMC5, SSBP2, TCP1, S100A6, PPM1G, ARMH1, TPR, CCNA2, ATP5MC1, TMSB10, PLAC8, UNG, LDHB, SAMHD1, HSPD1, H1-5, PDCD5, RFWD3, S100Z, FAM117A, IL18, TUFM, NDUFB6, IDS, COX8A, S100A10, LSM3, MLEC, UQCC2, KPNA2, COTL1, NCAPH, CTSD, DDB2, S100A11, GPSM3, MRPS34, FAM111B, DDX39A, MTHFD2, CBX5, HMGA1, CDK4, HLA-DRA, PNISR, NDUFA6, DYNC2I2, FLT3, KLF2, TNFAIP2, HNRNPAB, MMS22L, VMP1, RCSD1, NASP, TNFRSF1B, CA1, CASP3, SUCNR1, PRKCB, CD38, CKAP2L, GSTP1, TFRC, TMPO, KIF15, CDK1, SAC3D1, RBX1, CCT2, POLQ, BARD1, WASF2, HMGN1, VIM, HNRNPA1, LDHA, SLBP, NONO, EIF1AX, FDPS, RSRP1, HLA-E, CENPH, TCF19, UROD, ANGPT1, FKBP3, BCLAF1, SLC25A5, MAD2L1, CENPE, CALCOCO2, CCNB1, ANAPC11, UQCRH, C21orf58, FMNL1, BRCA1, TYROBP, P4HB, PPIB, CDT1, CALR, MAGOHB, NUSAP1, SVIP, SPC24, ACSM3, CD53, HSPA8, H3C2, YBX1, UBE2T, HSPE1, STMN1, FHL2, CENPW, PTBP1, VRK1, MIS18BP1, TIMM10, ARL6IP5, NCAPD2, PRR11, CD93, SMC4, CEBPD, MND1, RABAC1, UQCRQ, STOML2, CHAF1A, DHFR, CD48, SNRPE, LGALS1, CARD19, NUCB2, PTMA, IDH2, CLEC2B, ATAD5, ESCO2, TUBG1, GLIPR1, HLA-DQB1, ZFP36, ILF2, SAE1, KIF20B, ICAM3, CENPF, EZH2, BRI3BP, ACAT2, HBD, PDIA6, ZFP36L2, HNRNPD, PRKDC, COMMD6, NUCLEOLIN, SH3BGRL3, DAZAP2, MKI67, NOP58, PHPT1, PPIA, FKBP4, NDUFS5, CEBPB, BCL2A1, ILF3, RPL30, MPP1, PTTG1, KHSRP, YEATS4, FCER1A, C12orf57, CA2, ZWINT, DEK, SLC25A3, NDUFS8, GMPS, PDIA3, PSMB5, CD99, PIN1, CD34, CLEC9A, DNMT1, IL17RA, SRRM1, CD37, CARHSP1, VSIR, E2F1, CAPG, KIF22, EBNA1BP2, HLA-DQA1, HMGB3, HSPH1, SNRPD1, MRPL51, UBE2S, STK17B, LMNB1, DYNLL1, GGCT, LIG1, KIF11, PCNA, HACD3, RAD21, FBXO7, SNRPA, EXOSC9, HLA-DPB1, GMNN, COX5A, SKA3, SLC39A3, DIAPH3, MCM5, HMMR, IMPDH2, SNRPG, MYC, TOMM40, CENPM, H1-0, MRPL11, FUS, TAFA2, PARK7, CD74, SHCBP1, FOXM1, EVI2B, CKB, NUDT1, H2AZ1, ITGAM, MSI2, MYO1F, RRM2, RNASEH2C, RPA2, HELLS, NHP2, RBM17, PTGES3, ERICH1, LPAR6, PCLAF, RBMX, EIF4EBP1, HOPX, MCM10, ANP32B, RFC3, FADS2, SLFN13, HNRNPM, HSP90B1, HLA-DPA1, H2AZ2, MT-ND5, DUT, CLSPN, MYBL2, ATP5F1B, MAZ, FYB1, RPL22L1, TAF15, MCM2, NRGN, FANCI, CYCS, GLO1, ADAM28, TXNIP, PDCD4, GIMAP7, RBBP7, ATF7IP2, RABL6, SPTBN1, SRM, NCF2, SRSF10, PRDX2, SPINK2, ARL2, LRBA, CENPX, SLC2A3, CDC6, GPX4, CDCA5, TK1, SMC2, SNRPF, RPA3, DCTPP1, S100A4, HLTF, RRM1, HCST, CCDC14, LAPTM5, UBE2C, MAP3K8, SUZ12, TPI1, MCM7, LUC7L3, AHNAK, PRIM1, DDT, FBL, SPI1, RBBP8, SRSF4, H1-3, ATP5MC3, PA2G4, NRIP1, SNRNP25, TOP2A, RFC4, TOPBP1, BRI3, CKS1B, ATP5MJ, TPT1, TSPO, PLEC, UBA2, RAD51AP1, DDX46, HNRNPR, RPS27L, FCMR, CENPN, RIF1, CKAP2, ODC1, DNPH1, SAT1, HSPA9, SNRPA1, BLVRB, TNFSF13B, PFDN5, CENPK, TYMS, EIF2S2, HIRIP3, FADS1, HMGB2, IFT25, CENPU, FAM111A, AIF1, PKIG, MCM4, NENF, HMGN2, PYCARD, TPP1, GBP2, SF3A3, HDGF, H2AC11, HNRNPF, PSMC3, RAN, RBBP4, FANCD2, NSD2, CKS2, HMGXB4, AHCY, TUBA1C, CSF2RB, NPDC1, RNF125, BUB3, HSP90AA1, ECI1, CSTB, ARHGDIB, WDR76, MRPL37, LTA4H, C1orf162, POLE3, CLEC11A, PLIN2, PPP1R18, H2AX, NPW, LST1, KLF1, LTB, NOP56, PECAM1, BANF1, SUPT16H, H4C3, DHX9, NUDC, APOC1, MTHFD1, FNBP1, PKMYT1, PTPRC, PLEKHO1, GLRX5, PGP, OXCT1, MZT2A, MCM6, NDC80, ITGB2, CACNG8, PPIH, SRSF3, MYL4, H3-3B, CCT8, FABP5, CDCA4, CNRIP1, MZT2B, FBXO5, POLD3, NME4, SMC1A, SLIRP, YPEL3, HAUS1, TMEM106C, PBXIP1, FCGRT, PNRC1, MRPS26, RPS9, ANP32E, TMEM14B, RIPOR2, SELL, ORC6
Column: 41467_2023_36969_MOESM6_ESM.xlsx-del7_cl6-gene
Caption: To investigate intra-tumor heterogeneity, we merged all 4**2**  Supplementary Data 2

Genes (494): RPS14, RPS27, PCM1, ROCK1, FCGRT, CHD4, SENP6, PAWR, RPS19, CHD3, UBR2, ODF2L, H1-0, RPLP1, MYL12B, PROM1, CALM1, RSF1, UTY, RPS2, ASH1L, RPS11, GCC2, PAN3, PYCARD, HLA-DRA, TAOK3, UTRN, RESF1, CTNNB1, MT-ND3, BAZ2A, GOLGA4, HDAC7, PRPF8, MAST4, TRIM56, RPS4Y1, CDK12, ANXA1, PFDN5, KAT6B, ANKRD11, RPS27A, RIF1, EIF3H, BRWD1, ITSN2, HLA-DPA1, MYB, FTH1, NACA, FIS1, ILF3, HOPX, RPL37A, MEF2A, RPS3A, STK38, FCER1G, SUGP2, CREBRF, TTC14, RPS9, CHD2, FNBP1, RPL10, TRIM22, IRF1, RPL28, GLS, SUMO1, LY6E, TMC8, TEC, PPP1R15A, RPAP2, FOS, WDR26, RPL36, MED13, MT-ND4, RPL21, PTAR1, RPL18, NIN, FTL, MACF1, RPL32, RPL14, RPLP0, BTF3, PLXND1, RRBP1, CD63, ZNF75A, SRP14, ANXA2, LPIN1, SLC25A5, RPL9, RSRC1, CELF1, C1orf56, RPS28, ERICH1, EPM2AIP1, FXYD5, PLCG2, SMAD2, MYCBP2, RANBP2, AKAP13, COX7C, RPL29, TP53INP1, TCF4, PCNX4, SATB1, COX7A2, HINT1, JMJD1C, TRIM44, RPL10A, LAMTOR1, SERPINB1, UBE3A, HECTD1, ATM, DGKE, PHACTR1, ARID2, BIRC6, LMO4, UQCR11, NF1, LRRC75A, ARID4B, WSB1, LUC7L3, RPL41, SH3BGRL3, RPS23, MT-ND5, ARHGEF1, ATP8B4, RPL12, FRYL, COX6C, LDHB, MED17, N4BP2, LCOR, SNRNP70, PTCD3, ELK4, MARCHF6, TBL1XR1, IRF9, NUDT3, ZEB2, PRDX6, ZNF638, ELOB, TXN, CDC14A, GAPDH, YIPF4, PTPRE, LRRC28, BPTF, PRDM2, RPS5, TOP1, STT3B, NEMF, AFF4, CENPC, RPS24, TRA2B, TNRC18, SSR4, RPL26, OGA, PRDX1, GSTO1, SPAG9, MLXIP, RPS10, PCMTD1, SPG7, STAT3, ATP5MC2, CARD8, RPL19, RPL13, HSH2D, CYBA, SHPRH, EIF3G, TUT4, USP34, PNN, RPS13, MYL6, ABCC1, S100A10, PARK7, DICER1, RPS7, FLT3, FMNL1, FOXN3, ARHGAP5, RPS25, COX4I1, RPS26, ATRX, WNK1, ZNF326, PRPF38B, RPL22, ANKRD13D, TMC6, FAU, ZMYND8, UQCRH, RPS8, XRN1, SREK1, RCSD1, CFL1, GPSM2, BRD2, ARPC3, ARHGAP45, CHCHD2, MT-CO1, TUT7, DDT, RPL36AL, SPTBN1, PSMA7, PTK2B, ACTG1, GRK2, RPL3, CSNK1D, CFLAR, COXFA4, SUMO2, RPL7A, RPL35A, MT-ATP6, RNPC3, PSME2, DDX6, RIMKLB, STK10, ARMCX3, HERC4, MT-CO3, TIMP1, LGALS1, PDE3B, CCNI, RPS29, ANKLE2, UBA52, SCAI, AKAP9, DNMT1, PHC3, DYNC1H1, PHACTR4, IKZF1, PHF3, SRSF7, KMT2A, PSMB1, RPL13A, RPS18, PIKFYVE, TMSB4X, MBD5, HEATR5B, KLHL24, PRSS57, MT-CYB, RPL11, ZFP14, EIF3F, VPS13C, BOD1L1, RPL6, CLIC1, MT-ATP8, COX5A, GPSM3, RB1CC1, HLA-DRB1, VIM, AKNA, ATP5F1E, ABLIM1, ZNF445, KANSL1, NCOR1, CTSS, CST3, FOSB, DDX3Y, PDLIM1, RPS6, CYTH1, APRT, MED13L, VAV3, MT-ND2, COX6B1, GMFG, TYROBP, OAZ1, IDS, NHLRC2, PNISR, PUM3, PARP14, HERC1, MT-CO2, IRF2BP2, UQCRFS1, GPBP1, DDX3X, ARHGEF2, CREBZF, MECOM, SPTAN1, ATP5MJ, HCST, RPSA, TARBP1, RPL15, EEF1D, ARFGAP2, LYZ, RPL4, ZNF493, DDX39B, SRSF10, CNOT2, ARAP2, UBB, CHD6, TAGLN2, RPL18A, RNF220, ZNF644, SMCHD1, ATXN2, RPL27, EIF3K, YTHDC1, NSD1, TMSB10, RACK1, POLK, LONP2, PPDPF, RPL7, IREB2, COMMD6, MTF2, C1QTNF4, GSTP1, EIF1, PRRC2B, RPS16, PAXBP1, NIPBL, TLE4, KLF7, UNC13D, CYLD, S100A6, RPL34, SLC25A6, TKT, S100A4, AAK1, DOCK5, PFN1, CWF19L2, SPPL2B, GON4L, IGFBP7, ACIN1, GPATCH2L, PLCB1, AGO3, UXT, MEF2D, STK4, ANKRD12, REL, NUMA1, RPL8, NDUFS6, ZNHIT6, RPL35, RPL30, TALDO1, UBR5, ATF7IP, BCLAF1, OST4, CORO1A, KDM5D, H3-3A, PRDX5, GOLGB1, TRPS1, RBM5, RPS4X, SERF2, DDX17, PLP2, RPS3, BCL2, FNBP4, MYO9B, SMG1, RBM6, PKN2, ZNF91, ATF7IP2, MYL12A, TRIM38, MPG, RPL24, SSR2, YBX1, WDFY2, RPS15, ATF6B, RPL27A, KRR1, EEF1B2, MT-ND1, ATP5MG, CD82, CCDC171, CD52, RPS15A, CNTRL, EIF3E, KDM2A, DYNC1LI2, RPS12, ZNF254, SLC38A1, NHLRC3, INTS6, COX7A2L, CSF3R, SF3B1, FNIP1, GUK1, SCAF11, RNF125, KAT6A, SAMHD1, BLTP1, ERG, HAPSTR1, CCNL2, RPL5, RPL23A, RPL39, CTSD, BDP1, S100A11, MBP, ZMYM2, MOB1B, AIF1, TSPO, LENG8, SF3B5, PCNX1, TPT1, RNMT, POLR2A, NCKAP1L
Column: 41467_2023_36969_MOESM6_ESM.xlsx-del7_cl7-gene
Caption: To investigate intra-tumor heterogeneity, we merged all 4**2**  Supplementary Data 2

Genes (585): PRDX1, HCST, HLA-B, COPS9, PKM, RAB11FIP1, APLP2, UVRAG, IGSF6, CALM1, FGFR1OP2, CNST, DIPK1B, SYNCRIP, CNPY3, VIM, CYRIB, RUFY1, ALYREF, MECOM, MSI2, LY86, EIF3E, LEPROT, TEC, SNRNP25, PROM1, CD164, ZFP36L2, GNAI1, PCLAF, KLF4, IL10RA, UPF2, FOXC1, RPL30, RILPL2, ARHGDIA, FOS, MRPL33, MS4A7, SMAD1, ANXA1, MAGED2, AURKAIP1, CSF2RA, IRF8, GATA2, HNRNPU, PBXIP1, RNH1, HCLS1, ARPC5, PGAM1, ZNF439, ANXA2, CTSG, TIMP1, MACF1, RAB32, COX4I1, LXN, BCL11A, GUCY1A1, SNRPF, NRIP1, HNRNPAB, SUB1, DDX39A, PNRC1, MICOS10, RNPEP, HPGD, RASSF2, TM4SF1, CST7, TPM3, F2R, RAB31, ARF6, ARL4C, RERE, RAP1B, GSTP1, ACTG1, OAZ1, MPG, GRN, LGALS3, ATP5MF, EZR, PLCB1, IFI30, NDUFA1, MARCKS, ETV6, JUNB, TAMALIN, CST3, GYPC, RHEX, CD69, HNRNPC, PCNA, ATP5ME, LSP1, TPT1, TNRC6B, LGALS2, FOXP1, COMMD7, TMEM167A, SFT2D2, LAMTOR2, LAPTM4A, S100B, CHMP4B, NUCB2, DDX21, MMRN1, UNC93B1, CFD, IL1B, SMIM24, MSRB3, CXXC5, FTH1, DBI, MACROH2A1, CEP70, PRKACB, HNRNPA3, ENHO, DPYSL2, SULF2, IER5, EIF4G2, ODF2L, QKI, IL18, EIF5A, ATP1A1, PLD4, CAPN2, NDUFB2, TFDP2, ADA, PFN1, GPR183, LAP3, RNASET2, HLA-C, NFKB1, CSTB, COTL1, CD82, SPATS2L, KDM5B, EIF3K, MCM4, ARMH1, CORO1A, SERF2, CAVIN1, LMNA, AKR1C3, PLEKHO1, NDUFA2, RPL34, HIGD2A, ITGAX, CD34, GPX4, RPS3, FTL, ID2, MYCT1, ACAA1, ADISSP, CD1C, TSC22D3, TGFBI, HLA-DQB1, MNDA, MAST4, CACNG8, UBE2E3, CAP1, NCF4, CAVIN2, FCGRT, MPEG1, CFL1, NPC2, PNN, SPTBN1, HACD1, YBX1, ATP6V0B, ZBTB20, PMAIP1, CFP, NDRG2, FCN1, TXNL4A, ERP29, CLEC10A, NPDC1, SSR3, HMGB2, YWHAB, BLOC1S1, LCP1, TOB1, ICAM3, SRSF3, SNRPN, GBP4, GBP5, MBD2, ANXA5, TESC, SEC61B, OCIAD2, FLNA, ALCAM, ZFP36, EPB41L2, CRIP1, EIF4G1, DOCK10, CDK6, GRB2, RANBP1, ADGRG1, FKBP5, BEX3, NT5C3A, HMGN2, HLA-DPB1, CD99, PSME2, ZRANB2, PFDN2, MPP1, HNRNPD, NCF2, SSBP2, PTP4A2, ITM2B, ACSM3, CTSZ, FAM107B, DEK, CSF1R, MT2A, MDK, PRDX3, MAN1A1, ATG3, PRSS57, RASSF4, KRT18, PAWR, FAM120A, TMSB4X, TNFSF13B, JAML, IL17RA, TSTD1, MS4A6A, MRPL16, GPI, LMO2, SLC25A6, POU2F2, S100A16, CD74, ATP5F1A, KMT2A, RGCC, PIK3R1, MYL12A, FCER1G, MYB, KCTD12, CANX, BID, CBL, P4HB, IFITM3, TYMP, SLC40A1, HSP90B1, IGFBP2, GCSAML, MPO, GPAT3, VASP, ATP2B1, MRC1, KLF2, RAB37, PSMA4, PPIB, SOX4, HEMGN, HPGDS, LYZ, TMPO, CCT5, IFNGR1, S100A6, PREX2, GDF11, PIK3AP1, ETF1, ALDH1A1, AHNAK, LYST, GNG5, KRT8, SPINK2, ERG, SERPINB1, S100A10, RGS10, RCSD1, CTSS, PLPPR3, ATP5F1E, AZU1, ITGA4, BEX2, ITM2A, COX5B, MBOAT7, NUDT1, CCDC50, ACTR3, WARS1, MARCHF1, METRNL, SYK, TNNT1, EMP3, NOPCHAP1, KIAA0930, SLIRP, YWHAZ, CD302, PPP1CB, SMYD3, ANKRD28, SH2B3, RAMP1, IFITM2, SLC25A5, C1QTNF4, ACY3, PPIA, H1-0, SRSF5, CD48, HLA-DMB, C1QBP, ZEB2, HLA-DPA1, ARPC1B, S100A4, SORL1, HLA-DQA1, CALR, MTDH, PLAUR, RNASE6, RPL5, LMNB1, S100A9, PRAM1, C12orf75, GSN, MAFB, DDAH2, ITGA6, SYNGR2, IDS, PSMB3, GIMAP7, RPS4X, ARID1B, PRELID1, GNA13, TFPI, IRF1, SRGN, TP53INP1, YPEL3, RPL10, GNA15, MCL1, TRMT6, TNFRSF1B, ATP5MJ, FGL2, LUC7L3, RUNX3, DNMT1, PRTN3, RSRP1, FLNB, TAF10, SEPTIN6, CD52, OTULINL, HSPA5, INPP4B, CPVL, CTSB, ACTR2, TUBA1B, ARPC3, S100A8, CCDC88A, PSAP, HLA-DRA, RBM47, ERICH1, DDIT4, ABLIM1, IQGAP1, GTF2A2, SCPEP1, NAGA, N4BP2L2, MCM6, CTSH, NICOL1, ARPC4, M6PR, HOPX, VDAC1, COX6C, EHD4, TNNI2, HSH2D, CSTA, TXNDC17, EBPL, RNASE2, EGFL7, ATF7IP2, OGFRL1, RUNX2, SPI1, EMILIN2, MYO1F, TAF1D, ACTB, EIF1AY, CBX6, ZNRF1, ZNF22, AMD1, CD86, TMA7, MTURN, TPI1, TFDP1, ITGB2, TMSB10, SPN, CKB, RAN, ARRB2, C1orf162, ISG15, RPS5, PLEK, THEMIS2, PPM1G, CHCHD10, SPCS3, UQCRC1, GPRIN3, SPRY1, SAMHD1, HLA-DMA, RPS12, NDUFA12, BAALC, MCM5, RPL3, PKIB, LIMS1, SEPTIN11, RBPMS, GBP2, GDI2, RPS27, S100A11, PYCARD, HLA-E, CMTM6, PNISR, NDUFS6, CKLF, ATP5F1B, ZNF385A, NPR3, STK17B, PTPRE, HNRNPA2B1, HLA-DRB1, ANGPT1, H2AZ1, COX8A, HSPE1, BRI3, CYBA, S1PR4, ITGB7, BRI3BP, CITED4, CLEC7A, TALDO1, PDLIM1, SNRPB, TMED10, VSIG4, AP2S1, RCC2, SELL, NOP53, AKR1A1, EFHD2, RBPJ, SNRPG, CIRBP, FGR, IL13RA1, ATP5PB, FABP5, H1-10, UBA52, MLLT3, LPAR6, DAPP1, CAPZA1, PAK1, SERPINB8, RNF125, SHTN1, CRBN, TESPA1, SSR1, GPSM2, CHD9, ANP32E, PPA1, CEBPD, MZB1, UQCR10, MYL6, SAT1, LRBA, LAPTM4B, COX6A1, LGALS1, ATP5MC3, NDUFV2, TSC22D1, VAMP8, COX7B, SPCS1, SOCS2, LYL1, SLC25A3, PPIF, BIN2, RETN, CALCOCO2, VNN1, POMP, HERPUD1
Column: 41467_2023_36969_MOESM6_ESM.xlsx-del7_cl8-gene
Caption: To investigate intra-tumor heterogeneity, we merged all 4**2**  Supplementary Data 2

Genes (19): ARPC5, SH3BGRL3, FTH1, ACTB, CFL1, CD34, TYROBP, CACNG8, FOS, MYL6, LAPTM5, S100A6, CD93, EMP3, AREG, TMSB4X, TMSB10, PFN1, OAZ1
Column: 41467_2023_36969_MOESM6_ESM.xlsx-del7_cl9-gene
Caption: To investigate intra-tumor heterogeneity, we merged all 4**2**  Supplementary Data 2

Genes (435): N4BP2L2, RHEX, TCF4, RGS18, STAB1, SPNS3, ERAP2, NDFIP1, RAB27B, RPL6, ATP6V0D1, TMSB10, LTB, SMC4, RPL41, PRXL2A, MZB1, TMEM205, SPINK2, LSM7, CRHBP, MMP28, LMNA, VMP1, ZNF652, TPI1, SOX4, MT2A, SLIRP, CLTC, DBI, GCNT2, CD82, ZNF595, AFF3, SCHIP1, APLP2, CEP135, FCGRT, DDX17, ITGB2, SULT1A1, MTF2, GBP4, EPHB6, CAVIN2, CD34, DPPA4, ZNF439, PBXIP1, ZEB2, SETBP1, RPL14, SVIP, CD47, SMDT1, AHNAK, TFPI, LAPTM4B, OCIAD2, ALDH1A1, FOSB, ETS1, PAWR, TXNDC17, JUN, DOK2, CALN1, RPL37, CXXC5, RPL12, RPS10, TOX, LDLR, NOTCH1, PAG1, PNISR, BCL11A, TNFAIP2, ACTB, GYPC, CHD9, DIAPH1, SELL, DDAH2, CTSA, SPI1, CREBRF, HES1, RPL36, CD99, CD79A, CIRSR, SPTBN1, EMP3, NPDC1, DMKN, VGLL4, FNBP1, LGALS1, LEPROT, PGAM1, HPGD, CFL1, HOPX, S100B, ANAPC16, RAB10, RNF130, FLNA, RNF7, NPW, SMIM24, PIK3R1, OPTN, MACROH2A1, CHRDL1, EMILIN1, REST, SPINT2, HLA-A, IKZF1, JPT1, TAF7, NFIL3, PRDX2, RUFY1, CYFIP2, VASP, CD68, C3orf80, MCL1, ACTR3, MPHOSPH6, EPS8, SEPTIN6, PLAAT4, RPS21, DYNLL1, ITGA4, CITED2, MGST1, ANXA2, ARMCX3, ZNF22, SFPQ, PRKCB, TSTD1, TPM3, ELOB, PGD, ID1, C1QBP, BEX5, RYBP, ZBTB8A, HMGA1, ABLIM1, HCK, NPM2, SDCBP, AKAP17A, RPL4, SERPINB1, PLCG2, PIK3IP1, COX7B, SEPTIN9, SNRPN, ATP5F1E, TIMP1, CHURC1, NDUFB1, CIRBP, VPREB1, ACTR2, BASP1, LYZ, COX5B, ANXA1, TRAF5, GATA2, PPP1R14B, CST3, RPS27L, SLC38A1, TUBA1A, SPOCK2, UBB, RNF125, GRN, RPLP1, ACAP1, SARAF, FAM133B, DUSP1, TYROBP, EID1, FCMR, ARMH1, KMT2A, PRDX1, STARD9, EIF1, SLC40A1, ZRANB2, ISCU, SLC8A1, CLEC12A, LAIR1, HMGA2, ZFP36L2, LCP1, LRRC75A, MGMT, PSIP1, BAALC, RPL39, TRA2B, ERGIC1, GOLGB1, TNFSF4, RPS26, BMP2, AMD1, RNF169, SAMHD1, IRF1, AKR1A1, PSAP, CCND3, TARBP1, NCF2, ZNRF1, PNRC1, MSI2, CCNL1, UQCR11, FBLN5, ANKRD36C, RSRC2, ADGRG1, MXD1, EZR, STT3B, MEGF9, GNAI1, FCER1G, SLA, TIMP2, RUNX1, UQCR10, HPGDS, TP53INP1, SMYD3, PTPN6, PCLAF, CFP, H1-10, PHIP, PFN1, YBX3, GTSF1, MSN, GADD45A, CAP1, DUSP6, BIN1, ICAM3, BEX2, ERICH1, S100A6, RSRP1, SSBP2, PLP2, MIDN, PNN, MYO1F, IDS, ID2, AP2S1, KLHL24, CD63, HMGN3, CKB, SPON1, EML4, VAMP5, PLEKHA5, PEBP1, PRMT2, ISG15, MT-CO1, ZNF787, SH2D1A, BOD1L1, TRPS1, CD59, CACNG8, CNN3, TESC, NUCB2, GAPDH, WAS, ATP5MJ, RABAC1, IL17RA, RPL23, ATXN7L3B, DNTT, HLA-E, KLF6, DDX24, MLLT3, S100A16, AGFG1, RBM25, SH3BP5, ARPC1B, FTL, IGF2BP2, ITM2C, NRIP1, ARID4B, SKP1, ENO1, CD84, MPHOSPH8, FNBP4, RNASET2, ANKRD12, CD93, PTPRD, LYST, NOP53, ARGLU1, PLK2, GIMAP7, RHOG, DST, GSN, RCSD1, RAB37, PTRHD1, RHOH, RBX1, PLXDC2, HLA-DRB1, CEP85L, FUS, LUC7L3, KIT, NDE1, NAA38, SH3BGRL3, C1QTNF4, COTL1, FLT3, SBDS, FHL1, IQGAP2, ZNF101, PKM, TNFRSF1B, MDK, FYB1, CD69, RBBP6, EVL, PLEK, ERO1B, JUNB, TSC22D3, SRGN, REL, MSRB3, LTA4H, RSF1, SRRM2, PGM2L1, RERE, UPF2, LGMN, TTC14, TMSB4X, TLN1, BLVRB, MPP1, SF1, SFXN1, RPL37A, EFHD2, TYMP, PLCB4, ATP6V1G1, EIF5, RPS8, CEBPD, FOXC1, SOCS2, BST2, ZNF292, SOD1, TCF7, ODF2L, EMCN, C12orf57, RABGAP1, OAZ1, BTG1, GCC2, LIMS1, POLR2L, ARID4A, CTSS, ARRB2, ARL4C, RASSF1, PSTPIP2, CCNI, JUND, S100A4, MRPL52, TPT1, CAPZA1, CENPC, PRSS2, GFOD1, HSPD1, IER2, TTN, DTNBP1, MME, EPC1, NICOL1
Column: 41467_2023_36969_MOESM6_ESM.xlsx-del7_cl10-gene
Caption: To investigate intra-tumor heterogeneity, we merged all 4**2**  Supplementary Data 2

Genes (566): SERPINB1, VNN1, RNF125, BHLHE40, RPL7, BRD1, PNRC1, RASSF5, HMGB2, FTL, SPINT2, ANXA2, ISG20, EIF1, NFKBIA, CYTIP, LTA4H, HSPA1A, SIGIRR, RPL31, ZCCHC2, IDI1, KLRF1, IL2RB, ETS2, RBM25, SPINK2, BCL11A, SPTSSB, AIF1, LEPROTL1, CDK13, NT5C3A, DOCK10, EMP1, EGFL7, NKG7, PITPNC1, RPL11, BASP1, HLA-F, HSPD1, CLIC3, YBX3, LAMP2, CFP, RUFY1, PDLIM1, JUNB, CD74, VMP1, NFE2, GCA, TGFBR3, CD93, ANKRD44, SRGN, MAFF, PLEKHO1, TP53I3, SF1, HLA-C, RAMP1, MRPL16, PIK3R1, IMPDH2, LDHB, TMIGD2, NRIP1, PPP1R15A, AKR1C3, MACROH2A1, IRAK3, TXK, MECOM, IL10RA, SAP30, RAB29, CYTL1, EFHD2, RPL36, CEMIP2, GATA3, EEF1D, FBXO33, LEPROT, RBPMS, GZMH, FLT3, HLA-A, RPS24, CAVIN1, VAMP2, CD81, EIF4EBP1, ZNF655, NPDC1, IFRD1, ESD, GOLPH3, TXNIP, UQCRH, TRA2B, CLEC2D, NICOL1, SNX2, PRSS57, CTSW, HEMGN, GSTO1, RNF19A, PIP4K2A, NDUFS2, ALDH1A1, GPBP1, BTG2, PRRC2C, CCDC88A, ZFP36, RPL27A, YWHAZ, SDCBP, BZW1, ACTR2, B4GALT1, SBDS, CXCR4, DIP2A, LPCAT1, DDX6, CLIC1, MAP3K8, PPP2R5C, ITM2C, CREG1, PHACTR1, SACM1L, STMN1, RASA3, RPL18A, MARCKSL1, VSIR, ITGB7, TCF7, JAML, SEPTIN7, EIF3E, METRNL, IER3, CDC42SE2, ZC3H18, ATM, PTMS, TLE5, EIF3M, PLIN3, NECAP1, KLRB1, RPL26, NME4, MYBL1, CAPN12, RPS12, MBOAT7, FUS, HLA-DRA, SPON2, RACK1, CCL5, DUT, IFITM2, CD69, TNNT1, TXN, KMT2E, HLA-DPB1, MYB, TM4SF1, PGGHG, CREBZF, ZFP36L2, PRF1, ATF7IP2, CD226, CD63, RUNX3, IL7R, PHF1, PYCARD, ITGAX, BRI3, CREM, SPI1, PILRB, JUP, PRAM1, CD34, RPL23, SNX3, GTF2A2, GCC2, NCR3, RBM39, PIM1, REL, ANP32B, GLIPR1, SELENOK, GPR65, IL1B, GNB4, CDC42SE1, APMAP, RSL1D1, EVL, MT-CO2, AP2S1, GDI2, RPL13, MATK, LRBA, IL18R1, PLP2, RPL10A, CEP78, RTN3, DDX3Y, CSF3R, ANKRD28, PRDX6, TNFAIP3, ZNF331, PIK3IP1, RPL29, SULT1A1, ZBTB1, KLF13, CD247, APEX1, IER2, CTSB, VAMP8, TKT, ATP5PF, EML4, CACNG8, CCT2, RSRP1, GOLGA4, HLA-DPA1, BTN3A2, GZMM, TTC38, FOSL2, LAPTM5, TC2N, PDCD4, RPS8, DUSP6, BTG1, CAST, OTULIN, APLP2, SIRT2, CD7, AREG, FYN, MCTP2, TFPI, HSPB1, MT-CYB, PCSK7, RPS2, LTB, YWHAE, PRDX3, HSPA5, ATP5F1C, SYNE1, HNRNPA1, NCAM1, PTPN4, TAPBP, RPS3A, FOS, CD2, DHRS7, B3GNT7, C1orf21, NPC2, IER5, PTGDR, CBLB, C9orf78, GOLGA8B, TSC22D1, EBPL, RPS4X, ETV6, MAP1LC3B, JAK1, HACD1, CLEC9A, ACTN1, PSAP, RPLP1, HHEX, NCF2, ADA, TCEAL4, ITGAL, S100A11, TSEN54, CIRBP, NAP1L1, DUSP2, GABARAPL1, RPS13, LGALS1, JUN, TIAM1, DOK2, TALDO1, MGST1, ARID4B, MLLT6, LYST, PLEKHA1, OLA1, LBH, TNFSF13B, ACTG1, RAB32, C1QBP, OAZ1, PLAAT4, CLTA, TNRC6C, SLC25A45, TMSB4X, RPL15, ARHGAP9, RPL37A, PCBP1, KRT8, NRGN, PYHIN1, ACAP1, ARL4C, RPLP0, MT-CO3, H1-0, BTF3, PSMA7, HSBP1, RFLNB, NSA2, DENND2D, ARGLU1, FCER1G, RPS9, RPL7A, AKNA, JADE1, MYL12A, CCL4, IRF1, STK17A, KRT18, FRMD4B, YWHAH, ZFPM1, ATG2A, SH2D1A, CD96, HLA-E, CYFIP2, RAB13, SYTL3, GPAT3, SRRM2, NCALD, NUDT5, SERPINB6, PRP4K, BEX3, SKAP1, BCLAF1, CLDND1, LAPTM4B, RNF213, CCNL1, PAXX, RILPL2, SLFN5, ENO1, UBE2E1, PRMT2, CD82, NFKB2, JUND, SUN2, ARAP2, CKB, AKAP9, CD83, LYL1, HCST, PTPRC, RPS23, HMGA1, SELL, HOPX, SEPTIN9, ANGPT1, SPTLC2, CASK, CD48, NMI, GNG5, MBP, RASGRP1, PLCL2, HLA-B, TCF25, PGD, CALM1, CD3E, UBC, AAK1, SMIM24, BCAT1, B2M, PKM, TUBA1B, FABP5, USP36, LCK, UTRN, KLRD1, MED10, CAVIN2, CAP1, RPS11, MPP1, XCL2, GZMB, IFI16, CAT, CMC1, CCDC107, GNLY, TENT5C, HSD17B11, DDX5, GAPDH, NR4A2, FCGR3A, PRKCH, LYZ, CLTC, GPR183, IL18, TNFRSF18, KLHDC4, GZMK, MVD, LST1, SRRM1, HLA-DQB1, EMB, TOMM7, DUSP1, SAMD3, CCT8, PAK1, SLFN12L, GRN, GOLGB1, RBM38, PTPN7, XCL1, MT-CO1, LPAR6, TSPO, FOSB, CST3, TENT4B, SYTL2, TUBB, ANKRD11, EEF1B2, C1orf56, SYNRG, KLRC1, ABHD17A, ETS1, SYNE2, LAMTOR1, ZAP70, TAMALIN, LMO2, IL32, RGS1, RORA, TIMP1, ID2, SLFN13, ARMH1, HLA-DRB1, RHOF, DDIT4, ITGB2, AKR1A1, SSB, ADGRE5, SARAF, NPM1, ITGB1, LITAF, PARP8, RTN4, RPL39, SOCS1, TYROBP, SH2D2A, RPL12, ATP5MC2, DDX3X, CD68, FKBP1A, SPOCK2, AKAP17A, LGALS9, RPS6, FCGRT, COMT, RPL32, STK4, MEF2C, MEGF9, PRDX1, RPL22, GZMA, GMFG, ERN1, RPS18, MGST2, TSC22D3, TRAPPC10, NPR3, DDX24, GPRIN3, SLC38A1, BLVRB, STAB1, IL2RG, MMRN1, HLA-DMA, VIM, CST7, H3-3B, NOP10, SRSF7, RNF130, ARPC5L
Column: 41467_2023_36969_MOESM6_ESM.xlsx-del7_cl11-gene
Caption: To investigate intra-tumor heterogeneity, we merged all 4**2**  Supplementary Data 2

Paper: PMC9995364 (part 6 of 6)
